Paper: PMC11136656 (part 2 of 2)
Gene lists read by software from the paper's tables and supplementary files (Rummagene). Names were converted to human gene symbols, whatever the organism studied; row order is not kept.

Column: 41388_2024_3025_MOESM6_ESM.xlsx-Upregulated_log2FC_0_32-Up-reg
Genes (823): AAK1 AARS1 ABCA1 ABCA13 ABCC9 ABHD5 ABI3BP ABL1 ABL2 ACSL4 ACTMAP ADAM19 ADAM28 ADAMTS1 ADAMTS16 ADAMTS4 ADAMTS6 ADGRG6 ADM2 ADTRP AFAP1 AFDN AGO2 AHR AKAP11 AKAP12 AKAP9 ALDH1A3 ALDH1L2 ALK ALPL AMIGO2 AMOTL1 AMPD3 AMZ1 ANGPTL4 ANK2 ANKH ANKRD1 ANKRD11 ANPEP ANTXR2 AP1AR APBB2 APOL6 ARAP2 ARC ARHGAP22 ARHGAP24 ARHGAP31 ARHGEF2 ARHGEF28 ARID3B ARL4C ASAP2 ASB1 ASNS ATF1 ATF3 ATF4 ATP13A3 ATP2B1 ATRX ATXN2L AVL9 AXL BACH1 BCAT1 BCL10 BCL2L1 BCL7A BHLHE40 BIRC3 BLTP3A BMP2 BMP2K BMP6 BMPER BMPR1B BNIP3L BTG1 BZW1 C22orf23 C2CD2 C3orf52 C6orf132 CAB39 CAMK1G CAMK2N1 CAMTA2 CARMIL1 CARS1 CASP4 CBLB CBS CCDC57 CCDC71L CCN2 CCND1 CD274 CD44 CD82 CDC14A CDC42EP2 CDCP1 CDK14 CDK17 CDK6 CDKN1A CEBPB CEBPG CENPF CEP120 CEP170 CEP290 CFAP251 CFAP45 CFAP69 CHAC1 CHIC2 CHMP1B CHST11 CKAP2L CLDN1 CLDN12 CLIP2 CLMP CLTCL1 CMKLR1 CNIH3 CNOT12 CNTNAP3 COL13A1 COL17A1 COTL1 CPEB4 CPED1 CPNE8 CREB3L2 CREB5 CREBRF CRIM1 CSGALNACT2 CSNK1E CSRNP1 CTH CXCL2 CXCL3 CXCL8 DCBLD2 DDIT4 DDR2 DDX21 DENND3 DGKI DKK1 DLC1 DLG1 DNER DNMBP DOCK4 DPF3 DPYSL2 DRAM1 DSCAM DSP DTX4 DUSP1 DUSP10 DUSP4 DUSP5 DUSP6 DYNC1H1 E2F7 ECE1 EDN1 EFHD2 EGFR EGR1 EGR2 EGR3 EHD1 EIF1 EIF2S2 EIF3C EIF4EBP1 EIF5A2 ELK3 EMP1 ENC1 ENPP1 EPAS1 EPG5 EPHA2 EPRS1 ERCC6 ERN1 ERRFI1 ESF1 ESM1 ETNK1 ETS1 ETV1 ETV3 ETV4 ETV5 EVA1A EXPH5 F2RL1 F3 FAM107B FAM110A FAM124A FAM167A FAM180A FAM241A FAM43A FCRLA FCRLB FER FERMT1 FGD4 FGF2 FGF5 FHOD3 FIBIN FJX1 FMN1 FMNL2 FMNL3 FOS FOSB FOSL1 FOXC2 FOXK1 FOXN2 FOXP1 FOXQ1 FRMD3 FRMD4A FRMD6 FST FURIN FYN FZD8 G0S2 GADD45A GALNT4 GATA6 GBP3 GBX2 GCNA GDNF GEM GFPT2 GLIS3 GNL2 GNL3L GOT1 GPR39 GPR68 GPT2 GRB14 GRPEL2 GRPR GSAP GTF2E1 GTPBP10 HAS2 HAUS6 HBEGF HERPUD1 HEY1 HHIP HIP1R HIPK2 HIPK3 HIVEP2 HIVEP3 HK2 HMGA1 HMGA2 HOMER1 HPCAL1 HS3ST3A1 HS3ST3B1 HTR1F HTR7 IARS1 ICAM1 IER2 IER3 IFI16 IFNE IGF1R IGF2BP2 IGFBP1 IKZF2 IL11 IL1A IL1B IL1RN IL33R IL6 IL7R INHBA INHBE INPP5B IRAK2 IRF2BPL IRGQ IRS1 IRX3 ISLR2 ISM1 ITGA2 ITGA3 ITGA6 ITGB3 ITGB8 ITPR1 ITPR3 ITPRIP ITPRIPL2 IVNS1ABP JAG1 JARID2 JCAD JDP2 JMJD1C JMY JUN KBTBD8 KCNG1 KCNJ2 KCNN4 KCNQ5 KCNT2 KCTD12 KCTD16 KCTD5 KDM4A KDM6B KDM7A KDR KDSR KIAA1217 KIAA1549L KIAA1671 KICS2 KLF12 KLF13 KLF4 KLF6 KLHL24 KLHL28 KMT5A KPNA4 KRR1 KRT15 KRT18 KRT79 KRTAP2-3 LACC1 LAMA1 LAMB3 LAMC2 LARP1 LEF1 LIF LONP1 LONRF2 LRATD1 LRATD2 LRFN5 LRIG1 LRP12 LRRC8C LSM12 LURAP1L LYAR MACF1 MACIR MAFF MAFK MAGI1 MAK16 MAML3 MAP2K3 MAP3K5 MAP3K7CL MAP4K4 MARCHF3 MARCHF4 MARK3 MARS2 MAST4 MBD6 MCL1 MCTP1 MECOM MET METRNL MEX3C MFSD2A MICAL2 MID1IP1 MKX MLPH MMP1 MMP10 MMP14 MMP3 MNT MON1B MOSMO MRPS24 MT-ATP8 MT-CYB MT-ND1 MT-ND4 MT-ND4L MT1E MT1M MT1X MT2A MTAP MTHFD1L MTHFD2 MTHFD2L MTSS1 MXD1 MYADM MYB MYC MYEF2 MYH15 MYO10 NAB1 NABP1 NALF1 NARS1 NAV1 NAV2 NAV3 NCEH1 NCOA7 NCR3LG1 NEDD4L NEFM NEK10 NES NFATC2 NFKB1 NFKBIZ NHS NHSL1 NIBAN1 NIBAN2 NIP7 NIPAL1 NKX3-1 NMNAT2 NNMT NOL9 NOTCH2 NPC1 NR1D1 NR2F2 NR3C1 NR4A3 NRIP1 NRROS NSRP1 NT5E NUMB NUPR1 NXPH4 OAF ODC1 OGT OSBP2 OSBPL6 OSBPL8 OSMR OTUD4 PAG1 PALM2AKAP2 PAQR5 PARS2 PCK2 PDCD1LG2 PDE10A PDE4D PDGFA PDGFRA PDZD2 PELI1 PER2 PFKFB3 PGPEP1 PHACTR2 PHC2 PHGDH PHLDA1 PHLDA2 PICALM PID1 PIK3CD PITPNC1 PKIA PLA2G4A PLAT PLAU PLAUR PLCXD2 PLCXD3 PLK3 PLXNA1 PMAIP1 PNMA2 PNP PODXL POLR3A POU2F2 PPARD PPFIBP1 PPP1R15A PPP1R15B PPP1R3B PRDM1 PRDM8 PREX1 PRNP PSAT1 PSPH PSTPIP2 PTCHD1 PTGS1 PTGS2 PTP4A1 PTPN12 PTPN14 PTPN22 PTPRK PTPRU PTX3 PXK PXN PYGB PYROXD1 R3HCC1L RAB27B RAB3B RAB3IP RAC2 RAI14 RAP1GAP2 RAPH1 RASA1 RASA2 RASA3 RASAL2 RASGRP3 RASSF8 RBMS2 RELB RELN RERE RFX3 RFX8 RGMB RGS17 RGS20 RGS3 RGS4 RHBDD1 RHBDF2 RHOB RICTOR RIN2 RIPK2 RIPK4 RMND1 RND3 RNF152 RNF182 RNF41 RNF44 RNF6 ROBO4 RPGR RPS6KA5 RRP12 RRS1 RSL24D1 RUNX1 SACK1G SACS SAT1 SAV1 SCUBE3 SDC4 SDCCAG8 SEC14L2 SEMA3A SEMA4B SEMA7A SERPINB2 SERPINB8 SERPINE1 SERTAD2 SESN2 SGIP1 SGK1 SGPL1 SGTB SH2B3 SH2D5 SH3BP5L SH3PXD2B SH3RF1 SH3TC1 SHC3 SHMT2 SHROOM2 SIK1 SINHCAF SIPA1L3 SLAMF8 SLC12A6 SLC16A3 SLC16A6 SLC1A1 SLC1A4 SLC1A5 SLC20A1 SLC35E4 SLC35F2 SLC37A2 SLC38A1 SLC38A2 SLC39A14 SLC43A3 SLC4A7 SLC6A9 SLC7A1 SLC7A2 SLC7A5 SLC8A1 SLC9A1 SLC9A7 SLCO4A1 SLCO5A1 SLFN5 SLIT2 SMAD7 SMAGP SMG9 SMOX SMTN SMURF2 SNCAIP SNED1 SNX9 SOCS2 SOCS3 SOWAHC SOX4 SOX9 SPATA13 SPATA31H1 SPHK1 SPIRE1 SPRED1 SPRED2 SPRY2 SPRY4 SPSB1 SPTB SPTLC2 SRFBP1 SRGAP1 ST3GAL1 ST3GAL6 STARD13 STC1 STC2 STEAP1 STEAP1B STEAP2 STK24 STK4 STK40 STRA6 STX1A STX6 SYNE3 SYNPO SYT14 SYT16 SYT7 TACC2 TAF4B TARS1 TBL1X TBX2 TBX3 TEAD1 TET3 TFAP2D TFEB TFPI TFPI2 TFRC TGFBR1 TGFBR2 TGIF1 TGM2 THAP2 THBD THBS1 THSD4 TIMM44 TIMP3 TIPARP TM4SF1 TMEM154 TMEM156 TMEM158 TMEM185B TMEM200A TMEM268 TMEM51 TNFAIP3 TNFAIP6 TNFAIP8 TNFRSF10A TNFRSF10B TNFRSF10D TNFRSF21 TNS3 TOP1 TOX2 TPBG TPR TRAK1 TRIB1 TRIB2 TRIB3 TRIM39 TRIM62 TRIM8 TSLP TSPAN14 TUBE1 TUT7 TXLNG UAP1 UBA6 UBALD2 UBASH3B UBIAD1 UGCG ULBP1 UNC5B USP36 USP38 UTP25 UTP3 VAC14 VEGFA VEGFC VEPH1 VLDLR WARS1 WDFY2 WDR35 WDR36 WDR43 WNT7B WWTR1 XBP1 XDH XKRX XPC XPOT XYLT1 YARS1 YBX3 YES1 ZBED3 ZBTB21 ZBTB38 ZC2HC1A ZC3H12C ZC3H4 ZC3H6 ZDBF2 ZDHHC21 ZEB1 ZEB2 ZFP69B ZFPM2 ZMYND8 ZNF155 ZNF175 ZNF217 ZNF365 ZNF419 ZNF460 ZNF462 ZNF486 ZNF516 ZNF568 ZNF697 ZNF710 ZNF749 ZNF773 ZNF792 ZNF804A ZSWIM4 ZSWIM6

Column: 41388_2024_3025_MOESM6_ESM.xlsx-Upregulated_log2FC_0_32-Up-reg_1
Genes (794): AAK1 AARS1 ABCA1 ABCA13 ABCC9 ABHD5 ABI3BP ABL1 ABL2 ACSL4 ADAM19 ADAM28 ADAMTS1 ADAMTS16 ADAMTS4 ADAMTS6 ADGRG6 ADM2 ADTRP AFAP1 AFDN AGO2 AKAP11 AKAP12 AKAP9 ALDH1A3 ALDH1L2 ALK ALPL AMIGO2 AMOTL1 AMPD3 AMZ1 ANGPTL4 ANKH ANKRD1 ANKRD11 ANPEP ANTXR2 AP1AR APBB2 APOL6 ARAP2 ARHGAP22 ARHGAP24 ARHGAP31 ARHGEF2 ARHGEF28 ARID3B ARL4C ASAP2 ASB1 ASNS ATF1 ATF3 ATF4 ATP13A3 ATP2B1 ATRX ATXN2L AVL9 AXL BACH1 BCAT1 BCL10 BCL2L1 BCL7A BHLHE40 BIRC3 BLTP3A BMP2 BMP2K BMP6 BMPER BMPR1B BNIP3L BTG1 BZW1 C2CD2 C3orf52 C6orf132 CAB39 CAMK1G CAMK2N1 CAMTA2 CARMIL1 CARS1 CASP4 CBLB CBS CCDC57 CCDC71L CCN2 CCND1 CD274 CD44 CD82 CDC14A CDC42EP2 CDCP1 CDK14 CDK17 CDK6 CDKN1A CEBPB CEBPG CENPF CEP120 CEP170 CEP290 CFAP251 CFAP45 CFAP69 CHAC1 CHIC2 CHMP1B CHST11 CKAP2L CLDN1 CLDN12 CLIP2 CLMP CLTCL1 CMKLR1 CNIH3 CNOT12 CNTNAP3 COL13A1 COL17A1 COTL1 CPEB4 CPED1 CPNE8 CREB3L2 CREB5 CREBRF CRIM1 CSGALNACT2 CSNK1E CSRNP1 CTH CXCL2 CXCL3 CXCL8 DCBLD2 DDIT4 DDR2 DDX21 DENND3 DGKI DKK1 DLC1 DLG1 DNER DNMBP DOCK4 DPF3 DPYSL2 DRAM1 DSCAM DSP DTX4 DUSP1 DUSP10 DUSP4 DUSP5 DUSP6 DYNC1H1 E2F7 ECE1 EDN1 EFHD2 EGFR EGR1 EGR2 EGR3 EHD1 EIF1 EIF2S2 EIF3C EIF4EBP1 EIF5A2 ELK3 EMP1 ENC1 ENPP1 EPAS1 EPG5 EPHA2 EPRS1 ERCC6 ERN1 ERRFI1 ESF1 ESM1 ETNK1 ETS1 ETV1 ETV3 ETV4 ETV5 EVA1A EXPH5 F2RL1 F3 FAM107B FAM110A FAM124A FAM167A FAM180A FAM241A FAM43A FCRLA FER FERMT1 FGD4 FGF2 FGF5 FHOD3 FIBIN FJX1 FMN1 FMNL2 FMNL3 FOS FOSL1 FOXC2 FOXN2 FOXP1 FOXQ1 FRMD3 FRMD4A FRMD6 FST FURIN FYN FZD8 G0S2 GADD45A GATA6 GBP3 GBX2 GCNA GDNF GEM GFPT2 GLIS3 GNL2 GNL3L GOT1 GPR39 GPR68 GPT2 GRB14 GRPEL2 GRPR GTF2E1 GTPBP10 HAS2 HAUS6 HBEGF HERPUD1 HEY1 HHIP HIP1R HIPK2 HIPK3 HIVEP2 HIVEP3 HK2 HMGA1 HMGA2 HOMER1 HPCAL1 HS3ST3A1 HS3ST3B1 HTR1F HTR7 IARS1 ICAM1 IER2 IER3 IFI16 IFNE IGF1R IGF2BP2 IGFBP1 IKZF2 IL11 IL1A IL1B IL1RN IL33R IL6 IL7R INHBA INHBE INPP5B IRAK2 IRF2BPL IRGQ IRS1 IRX3 ISLR2 ISM1 ITGA2 ITGA3 ITGA6 ITGB3 ITPR1 ITPR3 ITPRIP ITPRIPL2 IVNS1ABP JAG1 JARID2 JCAD JDP2 JMJD1C JMY JUN KBTBD8 KCNG1 KCNJ2 KCNN4 KCNQ5 KCTD12 KCTD16 KCTD5 KDM4A KDM6B KDM7A KDSR KIAA1217 KIAA1549L KIAA1671 KICS2 KLF12 KLF13 KLF4 KLF6 KLHL24 KLHL28 KMT5A KPNA4 KRR1 KRT18 KRT79 KRTAP2-3 LACC1 LAMA1 LAMB3 LAMC2 LARP1 LEF1 LIF LONP1 LRATD1 LRATD2 LRFN5 LRIG1 LRP12 LRRC8C LSM12 LURAP1L LYAR MACF1 MACIR MAFF MAFK MAGI1 MAK16 MAML3 MAP2K3 MAP3K5 MAP3K7CL MAP4K4 MARCHF3 MARCHF4 MARK3 MARS2 MAST4 MBD6 MCL1 MCTP1 MECOM MET METRNL MEX3C MFSD2A MICAL2 MID1IP1 MKX MLPH MMP1 MMP10 MMP14 MMP3 MNT MON1B MOSMO MRPS24 MT-CYB MT-ND1 MT-ND4 MT-ND4L MT1E MT1M MT1X MT2A MTAP MTHFD1L MTHFD2 MTHFD2L MTSS1 MXD1 MYADM MYB MYC MYH15 MYO10 NAB1 NABP1 NALF1 NARS1 NAV1 NAV2 NAV3 NCEH1 NCOA7 NCR3LG1 NEDD4L NEFM NEK10 NES NFATC2 NFKB1 NFKBIZ NHS NHSL1 NIBAN1 NIBAN2 NIP7 NIPAL1 NKX3-1 NMNAT2 NNMT NOL9 NOTCH2 NPC1 NR1D1 NR2F2 NR3C1 NR4A3 NRIP1 NRROS NSRP1 NT5E NUMB NUPR1 NXPH4 OAF ODC1 OGT OSBP2 OSBPL6 OSBPL8 OSMR OTUD4 PAG1 PALM2AKAP2 PAQR5 PCK2 PDCD1LG2 PDE10A PDE4D PDGFA PDGFRA PDZD2 PELI1 PER2 PFKFB3 PGPEP1 PHACTR2 PHC2 PHGDH PHLDA1 PHLDA2 PICALM PID1 PIK3CD PITPNC1 PKIA PLA2G4A PLAT PLAU PLAUR PLCXD2 PLCXD3 PLK3 PLXNA1 PMAIP1 PNMA2 PNP PODXL POLR3A POU2F2 PPARD PPFIBP1 PPP1R15A PPP1R15B PPP1R3B PRDM1 PRDM8 PREX1 PRNP PSAT1 PSPH PSTPIP2 PTCHD1 PTGS1 PTGS2 PTP4A1 PTPN12 PTPN14 PTPN22 PTPRK PTPRU PTX3 PXK PXN PYGB PYROXD1 R3HCC1L RAB27B RAB3B RAC2 RAI14 RAP1GAP2 RAPH1 RASA1 RASA2 RASA3 RASAL2 RASGRP3 RASSF8 RBMS2 RELB RELN RERE RFX8 RGMB RGS17 RGS20 RGS3 RGS4 RHBDD1 RHBDF2 RHOB RICTOR RIN2 RIPK2 RIPK4 RMND1 RND3 RNF152 RNF182 RNF41 RNF44 RNF6 ROBO4 RPGR RPS6KA5 RRP12 RRS1 RSL24D1 RUNX1 SACK1G SACS SAT1 SAV1 SCUBE3 SDC4 SDCCAG8 SEC14L2 SEMA3A SEMA4B SEMA7A SERPINB2 SERPINB8 SERPINE1 SERTAD2 SESN2 SGIP1 SGK1 SGPL1 SGTB SH2B3 SH2D5 SH3BP5L SH3PXD2B SH3RF1 SH3TC1 SHC3 SHMT2 SHROOM2 SIK1 SINHCAF SIPA1L3 SLAMF8 SLC12A6 SLC16A3 SLC16A6 SLC1A1 SLC1A4 SLC1A5 SLC20A1 SLC35E4 SLC35F2 SLC37A2 SLC38A1 SLC38A2 SLC39A14 SLC43A3 SLC4A7 SLC6A9 SLC7A1 SLC7A2 SLC7A5 SLC8A1 SLC9A1 SLC9A7 SLCO4A1 SLCO5A1 SLFN5 SLIT2 SMAD7 SMAGP SMG9 SMOX SMTN SMURF2 SNED1 SNX9 SOCS2 SOCS3 SOWAHC SOX4 SOX9 SPATA13 SPATA31H1 SPHK1 SPIRE1 SPRED1 SPRED2 SPRY2 SPRY4 SPSB1 SPTB SPTLC2 SRFBP1 SRGAP1 ST3GAL1 ST3GAL6 STARD13 STC1 STC2 STEAP1 STEAP1B STEAP2 STK24 STK4 STK40 STX1A STX6 SYNE3 SYNPO SYT14 SYT16 SYT7 TACC2 TAF4B TARS1 TBL1X TBX2 TBX3 TEAD1 TET3 TFAP2D TFEB TFPI TFPI2 TFRC TGFBR1 TGFBR2 TGIF1 TGM2 THAP2 THBD THBS1 THSD4 TIMM44 TIMP3 TIPARP TM4SF1 TMEM154 TMEM156 TMEM158 TMEM185B TMEM200A TMEM268 TMEM51 TNFAIP3 TNFAIP6 TNFAIP8 TNFRSF10A TNFRSF10B TNFRSF10D TNFRSF21 TNS3 TOP1 TPBG TPR TRAK1 TRIB1 TRIB2 TRIB3 TRIM39 TRIM62 TRIM8 TSLP TSPAN14 TUBE1 TUT7 TXLNG UAP1 UBA6 UBALD2 UBASH3B UBIAD1 UGCG ULBP1 UNC5B USP36 USP38 UTP25 UTP3 VAC14 VEGFA VEGFC VEPH1 VLDLR WARS1 WDFY2 WDR35 WDR36 WDR43 WNT7B WWTR1 XBP1 XPC XPOT XYLT1 YARS1 YBX3 YES1 ZBED3 ZBTB21 ZBTB38 ZC2HC1A ZC3H12C ZC3H4 ZC3H6 ZDBF2 ZDHHC21 ZEB1 ZEB2 ZFP69B ZFPM2 ZMYND8 ZNF175 ZNF217 ZNF365 ZNF419 ZNF460 ZNF462 ZNF568 ZNF697 ZNF710 ZNF773 ZNF792 ZNF804A ZSWIM4 ZSWIM6

Column: 41388_2024_3025_MOESM6_ESM.xlsx-Downregulated_log2FC_-0_32-Down-reg
Genes (506): ABCB6 ABCC2 ABHD15 ABHD4 ACAP3 ACCS ACKR3 ACVR1C ADA ADAM33 ADAMTS15 ADGRB2 ADRA2A AFP AGTR1 AKAP6 AKR1B10 AKR1B15 AKR1C1 AKR1C2 AKR1C3 ALDH3A2 ALDH5A1 ALG6 ALS2CL AMACR AMPH AMT ANK1 ANKRD33B ANKRD44 ANKRD6 ANKRD9 APOL2 AR ARHGAP20 ARHGAP28 ARHGAP33 ARHGEF19 ARHGEF25 ARL4D ARMCX2 ARSL ASAP3 ASF1A ATL1 ATOH8 ATP10D ATP23 BAG2 BAMBI BARD1 BIN1 BLVRA BMF BMP4 BOLA3 BRINP1 BRIP1 BTN3A1 BTN3A3 C11orf87 C1QTNF2 C1orf21 C4orf33 C5orf63 CA8 CABLES1 CALCRL CAMK2G CARHSP1 CAVIN2 CAVIN3 CBR1 CBR3 CBX8 CCDC136 CCDC28B CCDC34 CCDC74A CCHCR1 CCN4 CCNE1 CCNE2 CD101 CD37 CD58 CDC14B CDCA7 CDH10 CDH18 CDK15 CDKN2C CDS1 CEBPD CENPM CEP126 CFAP44 CHAF1B CHRDL1 CHSY3 CMBL CMKLR2 CMTM8 CNKSR3 COQ10A COQ3 CORO6 CRACR2B CRISPLD1 CRISPLD2 CRYZ CSF1 CSRP2 CUTC CXCL12 CXXC5 CYB561D2 CYP1B1 CYP39A1 DAAM1 DAAM2 DACT1 DACT3 DCLK2 DCXR DDIT4L DEPP1 DGKG DHRS13 DIPK1A DISC1 DISP1 DLX5 DLX6 DNAJC22 DONSON DPT DRAM2 DSN1 DUSP15 DUSP8 DYNLL1 E2F2 EAF2 EEPD1 EFNA4 EGF ELAVL2 EPB41 EPDR1 EPHA5 EPHB3 EZH2 F2RL2 FAH FAM111B FAM161A FAM171A2 FAT4 FBXO44 FECH FGFR3 FHDC1 FIGN FKBPL FNDC5 FOXS1 FTL FZD2 FZD7 GAB1 GALT GASK1B GBP1 GCNT1 GCNT4 GINS1 GINS2 GLA GLIPR2 GLIS1 GLIS2 GLMN GLYATL2 GMNN GNAO1 GNB3 GPR135 GPRASP2 GPX1 GREM2 GSR GSTA4 GTF2H5 H1-2 H2AC6 HAUS4 HCN3 HDAC10 HDAC11 HECW1 HEY2 HFE HGFAC HINT2 HKDC1 HMGN3 HOXA10 HOXA2 HOXA3 HOXA4 HOXA5 HOXA9 HOXC10 HOXC11 HRCT1 HSD17B7 HSPA1A HSPA1B HSPA2 HSPA8 HSPB1 HSPB3 HSPB8 HTR2A HTRA3 ID1 ID2 ID3 IER5L IFFO1 IFI27L1 IFI6 IFIT1 IL11RA IL15 IMMP1L IMPA2 INHBB INKA1 IRAG1 ISCA2 ISCU ISG15 ITGAE JPH2 JUND KAZALD1 KCNE4 KLHDC8B KLHL23 L2HGDH L3HYPDH LAYN LBR LDLRAD4 LFNG LGR5 LHX6 LHX9 LIN7B LMAN2L LMO3 LMOD1 LPIN3 LRIG3 LRRC28 LRRC45 LYPD1 LZTS1 MAMSTR MANEAL MAP1A MAP2K6 MAP3K14 MAP3K8 MAP3K9 MAPK12 MBOAT1 MCEE MCM10 MCM3 MCOLN3 METAP1D METTL21A MGST1 MICALL2 MIEF2 MLLT11 MND1 MOV10 MR1 MRGPRF MRI1 MSC MSRB1 MTMR11 MVB12B MVD MVK MXD3 MYLIP NAP1L3 NCF2 NDUFB1 NECAB3 NEDD9 NEIL3 NEURL1B NHSL3 NICOL1 NLRX1 NOD1 NOL4L NPAS4 NQO1 NREP NUDT18 NXPE3 NXPH3 ODAD3 OIP5 OLFML2B ORC1 OSBPL7 OSGIN1 OSR2 P2RX6 P4HTM PANX2 PAQR4 PARP10 PARP9 PASK PCDH10 PCDH18 PCLAF PCNA PDE5A PDE6D PDLIM2 PELI3 PEX11B PHLDA3 PHLPP1 PIK3C2B PIK3R1 PIK3R3 PIR PKDCC PLA2G6 PLCL2 PLPP4 PLPPR4 PLSCR1 PLXDC1 POFUT3 POLE2 POPDC3 PPFIA4 PPM1H PPP1R3C PPT2 PRAME PRDM6 PRIM1 PRRT2 PRRX2 PSCA PSMB9 PTGFR PXMP4 RAB30 RAB32 RAD54L RAD9A RASSF4 RCAN2 RDH10 RERG RFC3 RGCC RHOBTB1 RITA1 RMDN2 RNF122 ROGDI RPL39 RTL3 RTN4RL1 RUSC1 RXRA RYR3 SAC3D1 SAMD11 SAP30 SCN1B SCN2A SDHAF2 SECTM1 SELENOW SERAC1 SESN3 SFN SFXN5 SGK3 SHANK3 SIRT3 SLC12A8 SLC16A9 SLC22A25 SLC22A5 SLC25A27 SLC25A42 SLC2A11 SLC2A12 SLC2A5 SLC30A3 SMAD6 SMARCD3 SNAP25 SNN SNX18 SPATA7 SPECC1 SPEG SPIRE2 SPP1 SPR SPSB2 SSBP2 ST6GALNAC5 ST8SIA2 STAT5A STXBP6 SYBU SYNM SYNPO2 SYTL2 TAP1 TBXA2R TBXAS1 TCAF2 TCIRG1 TEDC2 TENT5B TGFB3 TKT TLE4 TMEM107 TMEM119 TMEM171 TMEM218 TMEM223 TMEM256 TMEM97 TMOD1 TNFSF9 TNIP3 TNK1 TOB1 TONSL TPD52L1 TPGS1 TRAF1 TRAF5 TREX1 TRIM16 TRIM45 TRIP10 TRIP6 TSEN54 TSPAN2 TTC32 TTLL7 TUBA4A TWIST1 TXNRD1 TXNRD3 TYSND1 UBA7 UBE2QL1 UNC119 UNG UNKL USP30 VAMP1 VAV3 VSTM4 WDR76 WDR91 WNT10B WNT11 ZIC1 ZMYM3 ZNF273 ZNF367 ZNF395 ZNF433 ZNF436 ZNF488 ZNF519 ZNF608 ZNF738 ZSCAN31

Column: 41388_2024_3025_MOESM6_ESM.xlsx-Downregulated_log2FC_-0_32-Down-reg_1
Genes (466): ABCB6 ABCC2 ABHD4 ACAP3 ACCS ACKR3 ACVR1C ADA ADAM33 ADAMTS15 ADGRB2 ADRA2A AFP AGTR1 AKAP6 AKR1B10 AKR1B15 AKR1C1 AKR1C2 AKR1C3 ALDH3A2 ALDH5A1 ALG6 ALS2CL AMACR AMPH ANK1 ANKRD33B ANKRD44 ANKRD6 ANKRD9 APOL2 AR ARHGAP20 ARHGAP28 ARHGAP33 ARHGEF19 ARHGEF25 ARL4D ARMCX2 ASAP3 ASF1A ATL1 ATOH8 ATP10D ATP23 BAG2 BAMBI BARD1 BIN1 BLVRA BMF BMP4 BOLA3 BRIP1 BTN3A1 BTN3A3 C11orf87 C1QTNF2 C1orf21 C5orf63 CA8 CABLES1 CALCRL CAMK2G CARHSP1 CAVIN2 CAVIN3 CBR1 CBR3 CBX8 CCDC136 CCDC28B CCDC34 CCDC74A CCHCR1 CCN4 CCNE1 CCNE2 CD101 CD58 CDC14B CDCA7 CDH10 CDH18 CDK15 CDKN2C CDS1 CEBPD CENPM CEP126 CFAP44 CHAF1B CHRDL1 CHSY3 CMBL CMKLR2 CMTM8 CNKSR3 COQ3 CORO6 CRISPLD1 CRISPLD2 CRYZ CSF1 CSRP2 CUTC CXCL12 CXXC5 CYB561D2 CYP1B1 CYP39A1 DAAM1 DAAM2 DACT1 DCLK2 DCXR DDIT4L DEPP1 DGKG DIPK1A DISC1 DISP1 DLX5 DLX6 DONSON DPT DRAM2 DSN1 DUSP15 DUSP8 DYNLL1 E2F2 EEPD1 EFNA4 EGF ELAVL2 EPB41 EPDR1 EPHA5 EPHB3 EZH2 F2RL2 FAH FAM111B FAM161A FAT4 FBXO44 FECH FGFR3 FHDC1 FIGN FKBPL FNDC5 FOXS1 FTL FZD2 FZD7 GAB1 GALT GASK1B GBP1 GCNT1 GINS1 GINS2 GLA GLIPR2 GLIS1 GLIS2 GLMN GLYATL2 GMNN GNAO1 GNB3 GPR135 GPRASP2 GPX1 GREM2 GSR GSTA4 GTF2H5 H1-2 H2AC6 HAUS4 HCN3 HDAC10 HDAC11 HECW1 HFE HGFAC HINT2 HMGN3 HOXA10 HOXA2 HOXA3 HOXA5 HOXA9 HOXC10 HOXC11 HRCT1 HSD17B7 HSPA1A HSPA1B HSPA2 HSPA8 HSPB1 HSPB3 HSPB8 HTR2A HTRA3 ID1 ID2 ID3 IER5L IFFO1 IFI27L1 IFI6 IFIT1 IL11RA IL15 IMPA2 INHBB INKA1 IRAG1 ISCA2 ISCU ISG15 ITGAE JPH2 JUND KAZALD1 KCNE4 KLHDC8B KLHL23 L2HGDH L3HYPDH LAYN LBR LDLRAD4 LGR5 LHX9 LIN7B LMAN2L LMOD1 LPIN3 LRIG3 LRRC28 LRRC45 LYPD1 LZTS1 MAMSTR MANEAL MAP1A MAP2K6 MAP3K14 MAP3K8 MAPK12 MBOAT1 MCEE MCM10 MCM3 MCOLN3 METAP1D METTL21A MGST1 MICALL2 MIEF2 MLLT11 MND1 MOV10 MR1 MRGPRF MRI1 MSC MSRB1 MTMR11 MVD MVK MXD3 MYLIP NAP1L3 NCF2 NDUFB1 NECAB3 NEDD9 NEIL3 NEURL1B NHSL3 NLRX1 NOD1 NOL4L NPAS4 NQO1 NREP NUDT18 NXPE3 NXPH3 ODAD3 OIP5 OLFML2B ORC1 OSBPL7 OSGIN1 OSR2 P2RX6 P4HTM PAQR4 PARP10 PARP9 PASK PCDH10 PCDH18 PCLAF PCNA PDE5A PDE6D PDLIM2 PELI3 PEX11B PHLDA3 PHLPP1 PIK3C2B PIK3R1 PIK3R3 PIR PKDCC PLA2G6 PLCL2 PLPP4 PLPPR4 PLSCR1 PLXDC1 POFUT3 POLE2 POPDC3 PPFIA4 PPM1H PPP1R3C PPT2 PRAME PRIM1 PRRT2 PRRX2 PSMB9 PTGFR RAB30 RAB32 RAD54L RAD9A RASSF4 RCAN2 RDH10 RERG RFC3 RHOBTB1 RITA1 RNF122 ROGDI RTL3 RTN4RL1 RUSC1 RXRA RYR3 SAC3D1 SAMD11 SAP30 SCN1B SCN2A SDHAF2 SECTM1 SELENOW SERAC1 SESN3 SFN SFXN5 SGK3 SLC12A8 SLC16A9 SLC22A25 SLC22A5 SLC25A27 SLC25A42 SLC2A11 SLC2A12 SLC2A5 SLC30A3 SMAD6 SMARCD3 SNAP25 SNN SNX18 SPECC1 SPEG SPIRE2 SPP1 SPR SPSB2 SSBP2 ST6GALNAC5 ST8SIA2 STAT5A STXBP6 SYBU SYNM SYNPO2 SYTL2 TAP1 TBXA2R TBXAS1 TCIRG1 TEDC2 TENT5B TGFB3 TKT TLE4 TMEM107 TMEM119 TMEM171 TMEM218 TMEM223 TMEM256 TMEM97 TMOD1 TNFSF9 TNIP3 TNK1 TOB1 TONSL TPD52L1 TPGS1 TRAF5 TREX1 TRIM16 TRIM45 TRIP10 TRIP6 TSEN54 TSPAN2 TTLL7 TUBA4A TWIST1 TXNRD1 TXNRD3 TYSND1 UBA7 UBE2QL1 UNC119 UNG UNKL USP30 VAV3 VSTM4 WDR76 WDR91 WNT10B WNT11 ZIC1 ZMYM3 ZNF367 ZNF395 ZNF433 ZNF436 ZNF488 ZNF519 ZNF608 ZSCAN31
